Paper: PMC10172300
Gene lists read by software from the paper's tables and supplementary files (Rummagene). Names were converted to human gene symbols, whatever the organism studied; row order is not kept.

Column: 41467_2023_38342_MOESM4_ESM.xlsx-Gene_Prof_Fig_7-Figure_7
Genes (1363): A2M, AADAT, ABCB1, ABCB11, ABCC2, ABCC6, ABCF1, ABCG2, ABHD1, ABL1, ABL2, ACKR3, ACP6, ACTG2, ACTR3B, ADA, ADAM17, ADCY1, ADD2, ADGRE5, ADORA2A, ADORA2B, ADRB2, AGER, AHR, AICDA, AIF1, AKT1, AKT3, ALCAM, ALOX15B, ALOX5, ANAPC1, ANKRD30A, ANLN, ANP32B, ANPEP, ANXA1, APAF1, APC2, APOE, APP, ARG1, ARG2, ARHGAP11A, ARHGAP11B, ARHGDIB, ARHGEF26, ARMCX6, AS3MT, ASCL1, ASF1A, ASF1B, ASPM, ASRGL1, ATF1, ATF2, ATG12, ATG16L1, ATG5, ATG7, ATM, ATOH1, ATP5PB, ATXN1, AUNIP, AURKA, AURKB, AXIN1, AXIN2, AXL, B3GAT1, BAGE, BATF, BATF2, BAX, BCL10, BCL2, BCL2L1, BCL2L11, BCL6, BEX1, BEX2, BID, BIRC5, BLK, BLNK, BMI1, BMP6, BMP7, BNC1, BORA, BRCA1, BRCA2, BRIP1, BRMS1L, BST2, BTK, BTLA, BUB1, BUB1B, C11orf71, C1QA, C1QB, C1orf56, C3, C3AR1, C5, CA4, CALML3, CAMP, CARD11, CASP1, CASP10, CASP3, CASP4, CASP5, CASP8, CAV1, CBLB, CCDC138, CCL1, CCL11, CCL13, CCL14, CCL15, CCL16, CCL17, CCL18, CCL19, CCL2, CCL20, CCL21, CCL22, CCL23, CCL24, CCL25, CCL26, CCL27, CCL28, CCL3, CCL4, CCL5, CCL7, CCL8, CCNA2, CCNB1, CCNB2, CCND1, CCND3, CCNE1, CCNE2, CCNF, CCR1, CCR10, CCR2, CCR3, CCR4, CCR5, CCR6, CCR7, CCR8, CCR9, CCRL2, CCT5, CD14, CD160, CD163, CD180, CD19, CD1A, CD1B, CD1C, CD1D, CD1E, CD2, CD200, CD209, CD22, CD226, CD24, CD244, CD247, CD27, CD274, CD276, CD28, CD33, CD34, CD37, CD38, CD3D, CD3E, CD3G, CD4, CD40, CD40LG, CD44, CD47, CD48, CD5, CD52, CD53, CD55, CD58, CD59, CD5L, CD6, CD63, CD68, CD69, CD7, CD70, CD72, CD74, CD79A, CD79B, CD80, CD83, CD84, CD86, CD8A, CD8B, CD96, CD99, CDC20, CDC25A, CDC25C, CDC45, CDC6, CDC7, CDCA2, CDCA3, CDCA5, CDCA8, CDH1, CDH15, CDH5, CDK1, CDK4, CDK6, CDKN1A, CDKN1B, CDKN2A, CDKN3, CDT1, CEACAM1, CEACAM5, CEACAM6, CEACAM8, CEBPB, CENPA, CENPE, CENPF, CENPH, CENPI, CENPL, CENPU, CENPW, CEP250, CEP55, CES1, CGREF1, CHDH, CHGA, CHIT1, CHMP4B, CHRM2, CHRM3, CHST10, CHUK, CIITA, CIMAP2, CIP2A, CKAP2, CKAP2L, CKLF, CLCA2, CLDN3, CLEC12A, CLEC2B, CLEC4A, CLEC4C, CLEC5A, CLEC6A, CLEC7A, CLEC9A, CLSPN, CMA1, CMKLR1, CNNM1, CNTLN, COCH, COL1A1, COL1A2, COL3A1, CORO1A, CPA3, CPE, CR1, CR2, CREB1, CREB5, CREBBP, CRISPLD1, CRMP1, CRP, CRTAM, CSF1, CSF1R, CSF2, CSF2RA, CSF2RB, CSF3, CSF3R, CSK, CTAG2, CTBP1, CTLA4, CTNNB1, CTRC, CTSG, CTSH, CTSL, CTSS, CX3CL1, CX3CR1, CXCL1, CXCL10, CXCL11, CXCL12, CXCL13, CXCL14, CXCL16, CXCL2, CXCL3, CXCL5, CXCL6, CXCL8, CXCL9, CXCR1, CXCR2, CXCR3, CXCR4, CXCR5, CXCR6, CYBB, CYLD, CYP27A1, DAPK2, DAPL1, DBF4, DCLRE1A, DCN, DDIAS, DDX5, DEFB1, DEPDC1, DGAT2, DGKA, DHX40, DIAPH3, DIPK1B, DLAT, DLD, DLGAP5, DLX6, DMBT1, DNAH14, DNMT1, DOCK9, DONSON, DPP4, DPYSL4, DSC3, DSE, DSG3, DST, DTL, DUSP4, DUSP6, DYNC2I1, E2F2, E2F7, EBF4, EBI3, ECT2, EEF1G, EEF2, EFNA4, EFNB3, EGFR, EGR1, EGR2, EGR3, EHD2, EIF2A, EIF2AK2, ELK1, ELL3, EME1, EMP1, EMX2, ENG, ENO1, ENTPD1, EOMES, EP300, EPCAM, EPHX3, EPSTI1, ERBB2, ERBB3, ERCC6L, ESCO2, ESPL1, ESYT2, ETS1, ETS2, ETV1, ETV4, EWSR1, EXO1, EYS, EZH2, F13A1, F2RL1, FABP4, FADD, FAM111B, FAM161A, FAM222A, FANCA, FANCD2, FANCI, FAP, FAS, FASLG, FBLN1, FCAR, FCER1G, FCER2, FCGR2B, FCMR, FCRL2, FCRLA, FEN1, FEZ1, FGD6, FGFR3, FICD, FLI1, FLT1, FLT3, FLT3LG, FLVCR1, FMO5, FN1, FOLH1, FOS, FOXA1, FOXG1, FOXJ1, FOXM1, FOXO1, FOXP1, FOXP3, FOXRED2, FPR1, FPR2, FRYL, FUT4, FUT5, FXYD5, FYB1, FYN, FZD3, G6PD, GABRA5, GAD1, GADD45GIP1, GATA2, GATA3, GBP1, GBP5, GCK, GDF15, GGT7, GINS4, GLB1L2, GLIPR1, GNLY, GPI, GPR18, GPR19, GPRIN1, GRAP2, GSDME, GTF3C1, GTSE1, GUSB, GZMA, GZMB, GZMH, GZMK, GZMM, H2AZ1, H2BC9, HASPIN, HAVCR2, HCAR1, HCAR2, HDC, HELLS, HERC6, HES1, HES5, HEXIM2, HEY1, HEY2, HEYL, HGF, HHLA2, HIF1A, HJURP, HK1, HK2, HLA-A, HLA-B, HLA-C, HLA-DMA, HLA-DMB, HLA-DOA, HLA-DOB, HLA-DPA1, HLA-DPB1, HLA-DQA1, HLA-DQA2, HLA-DQB1, HLA-DQB2, HLA-DRA, HLA-DRB1, HLA-E, HLA-F, HLA-G, HLF, HMBS, HMGB1, HMGCS2, HMMR, HMOX1, HMX2, HNF1A, HNF1B, HORMAD1, HORMAD2, HPDL, HPN, HRAS, HSD11B1, HSP90B1, HSPA1A, IBSP, ICAM1, ICAM2, ICAM3, ICAM4, ICOS, ICOSLG, ID2, ID3, ID4, IDH1, IDH2, IDO1, IDO2, IFI16, IFI27, IFI35, IFI44L, IFI6, IFIH1, IFIT1, IFIT2, IFIT3, IFIT5, IFITM1, IFITM2, IFITM3, IFNAR1, IFNAR2, IFNB1, IFNG, IFNGR1, IFNL1, IFNL2, IFNL3, IFNL4, IFNLR1, IGF1R, IGF2R, IGFBP3, IGSF6, IHH, IKBKB, IKBKG, IKZF1, IKZF2, IKZF3, IKZF4, IL10, IL10RA, IL10RB, IL11, IL11RA, IL12A, IL12B, IL12RB1, IL12RB2, IL13, IL13RA1, IL13RA2, IL15, IL15RA, IL16, IL17A, IL17B, IL17C, IL17D, IL17F, IL17RA, IL17RB, IL18, IL18BP, IL18R1, IL19, IL1A, IL1B, IL1R1, IL1R2, IL1RAP, IL1RN, IL2, IL20, IL20RA, IL20RB, IL21, IL21R, IL22, IL22RA1, IL22RA2, IL23A, IL23R, IL24, IL25, IL26, IL27, IL2RA, IL2RB, IL2RG, IL3, IL31, IL32, IL33, IL33R, IL34, IL36R, IL3RA, IL4, IL4R, IL5, IL5RA, IL6, IL6R, IL6ST, IL7, IL7R, IL9, IL9R, IMPG2, INSM1, IQGAP3, IRAK1, IRAK2, IRAK3, IRAK4, IRF1, IRF2, IRF3, IRF4, IRF5, IRF7, IRF8, IRF9, IRGM, IRS1, ISG15, ISG20, ITGA1, ITGA2, ITGA3, ITGA4, ITGA5, ITGA6, ITGAE, ITGAL, ITGAM, ITGAX, ITGB1, ITGB2, ITGB3, ITGB4, ITGB7, ITK, ITLN2, ITPKC, JAK1, JAK2, JAK3, JAKMIP3, JAML, JCHAIN, KCNA1, KCNH2, KCNK5, KDM5B, KDR, KHDRBS2, KHK, KIF14, KIF15, KIF18B, KIF20A, KIF23, KIF2C, KIF4A, KIF5C, KIFC1, KIR2DL1, KIR2DL3, KIR2DL4, KIR2DS4, KIR3DL1, KIR3DL2, KIR3DL3, KIR3DS1, KIT, KLF2, KLHDC9, KLRB1, KLRD1, KLRF1, KLRG1, KLRK1, KNL1, KPNA2, KREMEN1, KRT13, KRT16, KRT17, KRT18, KRT19, KRT34, KRT5, KRT6A, KRT7, KRT8, KRTCAP3, KSR2, L1CAM, LAG3, LAIR2, LAMC3, LAMP1, LAMP3, LAPTM5, LAT, LCK, LCN2, LCP1, LGALS1, LGALS3, LGALS9, LGSN, LIF, LILRA4, LILRB1, LILRB2, LIMA1, LIPE, LMNA, LMNB1, LOXL1, LOXL2, LRBA, LRG1, LRP1, LST1, LTA, LTB, LTB4R, LTBP1, LTBR, LTK, LY86, LY9, LY96, LYN, LYVE1, LYZ, M6PR, MAB21L2, MAD2L1, MADCAM1, MAF, MAGEA1, MAGEA10, MAGEA12, MAGEA4, MAGEB2, MAGEC1, MAGEC2, MAP2K1, MAP2K2, MAP2K4, MAP2K6, MAP2K7, MAP3K1, MAP3K5, MAP3K7, MAP4, MAP4K1, MAPK1, MAPK11, MAPK14, MAPK3, MAPK8, MAPKAPK2, MARCO, MBL2, MCM10, MCM2, MCM6, MCM7, MEAK7, MECOM, MEF2C, MELK, MERTK, MGA, MICA, MICB, MIF, MKI67, MLANA, MLF1, MME, MMP11, MMP12, MMP2, MMP9, MND1, MNDA, MOB3A, MPO, MPPED1, MR1, MRAP2, MRC1, MS4A1, MS4A2, MS4A4A, MSH2, MSH3, MSH4, MSH5, MSH6, MSR1, MST1R, MT2A, MTDH, MTFR2, MTNAP1, MTOR, MUC1, MX1, MXD3, MYBL2, MYC, MYD88, MYH10, MYH11, MYH9, MYO1B, MYO5C, MYOCD, MYOF, NCAM1, NCAPG, NCAPG2, NCAPH, NCF1, NCK1, NCR1, NCR3, NCR3LG1, NDC1, NDC80, NECTIN2, NEFL, NEIL3, NEK2, NFATC1, NFATC3, NFATC4, NFKB1, NFKB2, NFKBIA, NGFR, NKG7, NKX2-1, NLRC5, NLRP3, NMRAL1, NOD1, NOD2, NOS2, NOS3, NOTCH1, NOTCH3, NOX1, NPM1, NPR3, NRL, NRP1, NT5E, NTN3, NTRK2, NUCLEOLIN, NUDT1, NUF2, NUP107, NUSAP1, OAS1, OAS2, OAS3, OAZ1, OCLN, OIP5, OLR1, OPTN, ORC1, ORC6, OSM, PABIR2, PAGE1, PAGE3, PAGE4, PAGE5, PATZ1, PAX5, PBK, PBX1, PCLAF, PCNA, PDCD1, PDCD1LG2, PDGFC, PDGFRB, PDHA1, PDHA2, PDHB, PDHX, PDK1, PDK2, PDK3, PDK4, PDLIM1, PDLIM3, PDP1, PECAM1, PF4, PFKFB3, PFKFB4, PGAP4, PGF, PHF10, PIF1, PIK3CA, PIK3CD, PIK3CG, PIMREG, PKLR, PKM, PKMYT1, PKP1, PLA2G6, PLA2G7, PLAU, PLAUR, PLEKHG4, PLEKHG6, PLK1, PLK4, PMCH, PMEL, PML, PNOC, POC1A, PODXL2, POLQ, POLR2A, POU2AF1, POU2F2, PPARD, PPARG, PPBP, PPIA, PPM1E, PRAME, PRC1, PRDM1, PRDM6, PRF1, PRG2, PRKCD, PRKCE, PRR11, PRR15L, PSEN1, PSEN2, PSMB10, PSMB5, PSMB6, PSMB7, PSMB8, PSMB9, PSMD7, PSRC1, PTEN, PTGDR2, PTGER1, PTGER2, PTGER3, PTGER4, PTGS1, PTGS2, PTK7, PTPN11, PTPN6, PTPN7, PTPRC, PTPRCAP, PVR, PXYLP1, PYCARD, PYCR1, PYGL, RAB5IF, RAC1, RACGAP1, RAD51, RAD51AP1, RAD54L, RAG1, RB1, RBM24, RBX1, RDM1, REL, RELA, RELB, REPS1, REV3L, RFC4, RGS20, RHOG, RIC8A, RIGI, RIPK2, RMI2, RNASEH2A, RND2, RNF149, RNF4, RNFT2, ROR2, RORC, RPL38, RPL6, RPS19, RPS6, RPS7, RPSA, RRAD, RRAS2, RRM1, RRM2, RTN1, RUNX1, RUNX3, S100A12, S100A8, S100A9, S100B, SACK1B, SALL2, SAMD12, SAMD9, SAMHD1, SCAMP5, SCG3, SDHA, SELE, SELL, SELPLG, SEMA4D, SERINC2, SERPINA1, SERPINB2, SERPINB5, SERPINB7, SERPINE1, SGO1, SGO2, SH2D1A, SH2D1B, SHCBP1, SHFL, SIGIRR, SIGLEC5, SIT1, SKA1, SKA3, SKAP2, SKP2, SLAMF1, SLAMF6, SLAMF7, SLAMF8, SLC11A1, SLC25A3, SLC25A31, SLC25A5, SLC25A6, SLC27A2, SLC2A1, SLC31A2, SLC35B1, SLFN11, SMAD2, SMAD3, SMAD7, SMPD3, SMPDL3B, SNAI1, SNAI2, SOCS1, SOCS3, SOCS5, SOD1, SOX2, SOX9, SP100, SP110, SPANXB1, SPANXN1, SPANXN3, SPANXN4, SPANXN5, SPC24, SPC25, SPDL1, SPI1, SPIB, SPIN4, SPINK1, SPINK5, SPN, SPOP, SPP1, SPTLC3, SRGN, SSX1, ST6GAL1, STAT1, STAT2, STAT3, STAT4, STAT5A, STAT5B, STAT6, STIL, STING1, STK32A, STOX2, SUSD3, SUZ12, SV2A, SVIL, SYCP1, SYK, SYT17, SYT4, TAB1, TACC3, TACSTD2, TAGAP, TAGLN, TAGLN3, TAL1, TAP1, TAP2, TAPBP, TARP, TBK1, TBX21, TCF12, TCF19, TCF7, TCL1A, TCL1B, TDO2, TEDC2, TEK, TESC, TEX14, TFF1, TFRC, TGFB1, TGFB2, TGFBI, TGFBR1, TGFBR2, TGIF2, THAP11, THBD, THBS1, THY1, TICAM1, TICAM2, TIGIT, TIMP1, TIRAP, TK1, TLR1, TLR10, TLR2, TLR3, TLR4, TLR5, TLR6, TLR7, TLR8, TLR9, TMBIM1, TMPO, TNF, TNFAIP3, TNFAIP8, TNFRSF10A, TNFRSF10B, TNFRSF10C, TNFRSF10D, TNFRSF11A, TNFRSF11B, TNFRSF12A, TNFRSF13B, TNFRSF13C, TNFRSF14, TNFRSF17, TNFRSF18, TNFRSF19, TNFRSF1A, TNFRSF1B, TNFRSF21, TNFRSF25, TNFRSF4, TNFRSF8, TNFRSF9, TNFSF10, TNFSF11, TNFSF12, TNFSF13, TNFSF13B, TNFSF14, TNFSF15, TNFSF18, TNFSF4, TNFSF8, TNFSF9, TOLLIP, TOP2A, TP53, TP63, TPSAB1, TPX2, TRABD2A, TRAF2, TRAF3, TRAF6, TRAP1, TRAT1, TREM1, TREM2, TRIM21, TRIM22, TRIM29, TRIM59, TRIP13, TROAP, TSG101, TTK, TUBB, TWIST1, TWIST2, TXLNA, TXNIP, TYK2, TYMS, TYROBP, UBA6, UBE2C, UBE2T, UBE3A, UHRF1, ULBP1, UNC5D, UPK2, UPK3A, USP9Y, VAV1, VCAM1, VEGFA, VEGFC, VSIR, VSNL1, VTCN1, VWDE, VWF, WARS1, WASHC4, WDHD1, WDR76, WNK2, WNT5A, WNT7B, XAF1, XAGE2, XAGE3, XAGE5, XCL1, XCR1, YWHAZ, ZAP70, ZBTB46, ZEB1, ZIC5, ZNF14, ZNF205, ZNF74, ZWILCH, ZYX
